Paper: PMC7564060
Source: Rummagene, which extracts columns of genes from supplementary tables. Genes are given as human symbols even where the study used another organism, and not in the table's order.

Column: cancers-12-02626.nxml--Strategy
Caption: future cancer treatment research. Several clinical trials of the combined treatment are listed in **Table 1**  Clinical trials of the regulation of MDSCsInhibition of suppressive functionsPDE5STAT3ARG1VEGFIDOBTKAndrogenEstrogenDepletionLXRBET bromodomainBlockade of migrationCXCR4CCR5CSF-1RInduction of differentiation
Genes (9): STAT3 VEGFA ARG1 CXCR4 IDO1 CCR5 CSF1R BTK PDE5A
